Paper: PMC6735960
Gene lists read by software from the paper's tables and supplementary files (Rummagene). Names were converted to human gene symbols, whatever the organism studied; row order is not kept.

Column: ioz103_supplement_file.docx-4-Human_orthologs
Caption: for each dataset, the fold changes, and false detection rates are also provided in **Supplementary Excel files 1 and 2**  Click here for additional data file
Genes (28): MORN3, BANF2, VWA3B, TEX13B, TEX35, FAABTP, KDM5D, ANKRD7, TRIM17, OXCT2, SLC36A3, MGAT4D, FNDC8, HMGB4, CCT6B, TMEM270, BPIFA3, TPD52L3, USP26, TEX13A, CWH43, NUDT10, TKTL2, FAM221B, GSG1, TMEM202, TGIF2LX, SCP2D1
